Paper: PMC6212499 (part 1 of 2)
Gene lists read by software from the paper's tables and supplementary files (Rummagene). Names were converted to human gene symbols, whatever the organism studied; row order is not kept.

Column: 41598_2018_34639_MOESM7_ESM.xlsx-Sheet1-ABCC3
Caption: far the lowest–62 proteins (Table S8), compared to 510 proteins with conserved D (Table **S9**)  Table S9
Genes (500): ABHD6, ABTB1, ACACA, ACKR3, ACTB, ACTN1, ACTR2, ADGRA1, AFF2, AFF3, AGPAT4, AICDA, AK8, ALKBH2, ALOX5AP, ALS2, ANKRD23, ANKRD34B, AOPEP, APAF1, ARHGAP1, ARHGEF10, ARHGEF19, ARIH1, ARL2BP, ASB14, ASB3, ASCL2, ASH1L, ASH2L, ASIC2, ATF7IP, ATP11A, ATP13A3, ATP1A1, ATP6V1A, AUTS2, AZI2, BAMBI, BAX, BCAT1, BHLHE41, BICRA, BICRAL, BLNK, BLTP1, BRAT1, BRCA1, BRI3, BTRC, CACNA1G, CACNB4, CALD1, CALHM3, CALHM5, CASP7, CASZ1, CBLL1, CCDC134, CCDC174, CCDC86, CCDC91, CCKAR, CCR7, CCR8, CCT7, CDK10, CDK16, CDK19, CDK3, CDK8, CENPL, CFAP46, CHMP1A, CHMP2A, CIART, CIP2A, CLCF1, CLCN5, CLDND1, CMAS, CMTM1, CNST, CNTNAP5, COG7, COL17A1, COL5A1, CPLX2, CPM, CPNE8, CREBL2, CRYAA, CSNK1G1, CSRNP2, CTDSP1, CTNNBL1, CTNND1, CTXN3, CYP2F1, CYP3A7, CYTH4, CYYR1, DDX52, DENND1B, DENND2C, DET1, DGKI, DIDO1, DISP2, DISP3, DLG4, DNAAF9, DNAJC12, DNTT, DOK1, DRD2, DSG4, DYTN, EFTUD2, EGLN2, ELK1, ELK4, ELOC, EMD, ENKUR, EPHA3, ESR2, ESRRG, ETV1, ETV2, ETV5, EXOC3L1, FAM131B, FANCI, FBXO2, FBXO39, FBXO46, FEM1A, FEM1C, FEZF1, FLI1, FOXO4, FOXR2, FRMD1, FRMPD4, FSD1L, FSIP1, FXYD2, FZR1, G6PC2, GABRA5, GAREM1, GATAD2B, GDF6, GDI1, GDPD2, GEMIN4, GHRHR, GJB2, GJB3, GJB6, GMIP, GNAS, GOLGA3, GPATCH2L, GSPT2, GTF2E2, GTF2H2C, GTF3C2, GTPBP2, HCN2, HCN4, HEMGN, HIP1, HIVEP2, HIVEP3, HK1, HMGXB3, HNRNPH3, HOXA1, HOXA11, HOXB1, HSBP1L1, HTR1F, HTR4, HTR5A, ILKAP, INPP5B, INPP5K, INTS14, IPO11, IPO7, IPO8, IREB2, IWS1, KASH5, KATNIP, KCNA10, KCNF1, KCNN3, KCTD6, KIAA1755, KLF6, KLHL13, KLHL38, KLHL41, KLRB1, KNCN, KXD1, LCORL, LDLRAP1, LEKR1, LIMD1, LIPC, LIX1, LMX1B, MAMLD1, MAP1A, MAP3K2, MAP3K3, MAPKAPK3, MAST3, MAST4, MCM10, MCM6, MCRS1, MCTP2, MCUR1, MEIS2, MEOX1, METTL21C, MINDY4, MNAT1, MOB4, MRTFB, MSGN1, MT1B, MT1E, MT1G, MT1X, MT2A, MT3, MT4, MTBP, MTMR3, MYF5, MYO10, NAPA, NAPB, NAT2, NCOA7, NDRG3, NEK3, NEK5, NEK7, NEXMIF, NFE2L2, NFIA, NFIC, NFRKB, NIF3L1, NIN, NKX6-2, NLRC5, NPAS2, NR3C1, NRP2, NSD3, NTRK3, NUP107, NUP93, OLIG2, OPRM1, OR1D2, OSBPL7, PARN, PARP6, PAX2, PAX5, PBX1, PBX3, PCBP1, PCBP2, PCDH11X, PCDH9, PCTP, PCYT1A, PDCD4, PDS5A, PEX11A, PGM3, PHACTR2, PHACTR3, PHF14, PHF3, PI4K2A, PITX1, PIWIL2, PLCD1, PLEC, PLS3, POLL, POLR2E, POLR2K, POLR3B, POMGNT1, PPP1R12B, PPP1R13L, PPP1R1B, PPP2CB, PPP4R2, PRDM10, PRELID2, PREPL, PRKCZ, PROSER1, PRPF18, PRR12, PRR14, PRR19, PSMD14, PSME3IP1, PTBP1, PTBP2, PTF1A, PTPN22, PTPN3, PTPRA, QPRT, RAB37, RABGAP1, RAI2, RALGPS2, RAP1GDS1, RASAL3, RASSF2, RBCK1, RBM45, RBPJL, RFC1, RHOBTB1, RHOBTB2, RIC8B, RIOK1, RIOK3, RIT1, RMND5A, RNASEH2A, RNF220, RNPS1, RORC, RPF2, RPS28, RRBP1, RSPH9, RTN4, RUSC2, RXRA, SAAL1, SATB1, SCAF4, SCGN, SCOC, SEC61G, SECISBP2L, SENP7, SENP8, SERPINB5, SERPINB8, SETD1A, SETD7, SF3A2, SFT2D2, SFTPC, SGCZ, SGMS2, SGTA, SH2D1B, SH3BP5, SH3RF1, SH3RF2, SHANK3, SHC1, SLAMF1, SLC10A4, SLC17A2, SLC25A35, SLC26A5, SLC35G2, SLC38A4, SLC39A9, SLC47A2, SLC6A13, SLC6A5, SLC9A6, SLCO1B1, SLCO1C1, SMAD4, SMAD7, SMIM3, SMYD4, SNAP23, SNAPC4, SNCB, SNCG, SNRPB2, SNTG1, SP1, SPANXA1, SPDYE2, SPHKAP, SPRY1, SPTAN1, SPTY2D1, SREBF1, SREBF2, SRRM1, ST13, ST18, STARD5, STRN3, SUN1, SYNPR, TACR1, TADA2A, TAF1C, TANK, TBC1D3, TBC1D3B, TBC1D3H, TBPL1, TCEANC2, TEF, TEK, TENM3, TENM4, TES, TESK2, TIMM10, TIMM8A, TIPE1, TLK1, TMEM129, TMEM14A, TMEM150C, TMEM91, TMEM94, TNPO2, TOM1, TOR4A, TOX2, TOX3, TP53BP1, TPD52L2, TRIM37, TRIP10, TRMT9B, TSSK1B, TTC14, TTC21B, URAD, USH1C, USP38, USP43, USP49, USP6, VANGL1, WASHC3, XKRX, XPOT, YWHAE, YWHAZ, ZBED11, ZBTB16, ZBTB17, ZBTB2, ZBTB25, ZBTB34, ZBTB48, ZBTB49, ZBTB5, ZC3H18, ZDHHC4, ZFAND4, ZFX, ZFY, ZFYVE16, ZMYM2, ZMYM3, ZNF100, ZNF136, ZNF280C, ZNF326, ZNF524, ZNF563, ZNF567, ZNF579, ZNF669, ZNF670, ZXDC

Column: 41598_2018_34639_MOESM8_ESM.xlsx-Sheet1-A1CF
Caption: and MC sequences in mammals. This analysis revealed 1,485 proteins, listed in the Tables S8–**S10**  Table S10
Genes (895): AAMP, ABHD13, ABR, ABRAXAS1, ACTG1, ACTR1A, ACTR1B, ADAMTS18, ADAMTS6, ADAMTSL1, ADCY8, ADGRA3, ADPRHL1, AFAP1, AFAP1L2, AFTPH, AGBL5, AGO1, AGO4, AGR2, AHCYL2, AHNAK, AIF1, AKAP9, ALAS1, ALDH3A2, ALG6, ALX1, AMER1, AMER3, ANGEL2, ANKFN1, ANKRD49, ANO4, APEH, APOBEC4, AR, ARAF, ARC, ARFGEF3, ARHGAP24, ARHGAP32, ARHGEF28, ARHGEF33, ARHGEF38, ARHGEF40, ARID3B, ARID3C, ARID5B, ARL13B, ARVCF, ASCL1, ASIC1, ATAT1, ATF1, ATG10, ATG13, ATG4A, ATG4C, ATP13A5, ATP2A1, ATXN3, ATXN7L3B, AVL9, BAG6, BARHL1, BAZ2A, BAZ2B, BCAM, BCL10, BECN1, BEGAIN, BEND4, BEND7, BFAR, BHLHE22, BHLHE40, BMERB1, BMF, BMS1, BOK, BOLL, BORCS6, BORCS8, BTN2A2, C15orf62, C16orf90, C2orf42, C2orf72, C2orf80, CA10, CACNA1S, CACUL1, CALCOCO1, CAMKK1, CAMKMT, CAMLG, CAPN3, CARD8, CARF, CARTPT, CASTOR1, CATSPERT, CAVIN1, CAVIN4, CBX4, CCDC120, CCDC22, CCDC73, CCDC78, CCDC85B, CCDC88A, CCDC97, CCND2, CCNJ, CCNT1, CCP110, CCSER2, CDC25B, CDC37L1, CDC42BPG, CDK2, CDKL2, CDKL3, CDKL4, CDKN1C, CDO1, CEBPA, CEND1, CEP192, CEP250, CEP63, CFDP1, CGGBP1, CGNL1, CHAMP1, CHERP, CHFR, CHRM5, CHRNA1, CHUK, CIDEA, CIDEB, CIMIP6, CIPC, CLCN3, CLCNKA, CLCNKB, CLEC2L, CLN6, CMKLR2, CMTM6, CNKSR3, COMMD3, COMMD6, COMMD8, COPZ1, CRCP, CREB3L2, CROT, CRPPA, CSE1L, CSNK1E, CTCF, CTIF, CUZD1, CXXC1, CYB561, CYP4X1, CYTH1, CYTH2, DAB2IP, DBNDD1, DCAF4, DCAF4L1, DCAF4L2, DCC, DCP2, DCTN5, DDX41, DDX55, DEAF1, DEF8, DEPDC1, DEPDC1B, DEPTOR, DEUP1, DGKZ, DHCR24, DHPS, DHRS13, DHX32, DIAPH1, DIAPH2, DMRTA1, DMRTA2, DMTN, DNAI2, DNAJC16, DNAJC27, DNM1L, DNMBP, DNMT3B, DPF1, DPH2, DPY30, DRC7, DSTYK, DUSP9, DYDC1, DYDC2, DYNLT1, DYNLT3, E2F7, E2F8, E4F1, ECD, EDN3, EFCAB13, EFNA1, EIF2B3, EIPR1, ELAVL2, ELK3, ELOVL1, ELOVL2, ELOVL5, EN1, EN2, ENTPD1, EPB41L1, EPOP, ERCC4, ERCC6L, ERGIC3, ERLEC1, ERMP1, ESYT1, EVX1, EYA3, EYA4, FAM186B, FAM221A, FAM221B, FAM32A, FAM9A, FANCF, FASN, FBLN1, FBXL14, FBXO10, FBXW10B, FBXW11, FBXW2, FDFT1, FEM1B, FEZ1, FGD3, FGD4, FGF12, FHIP1B, FIS1, FITM1, FLII, FN3K, FPR2, FPR3, FRMPD1, FSD1, FURIN, FXYD6, FZD8, G0S2, G6PC3, GALNT9, GALR1, GAREM2, GATA2, GATA3, GCC1, GCC2, GFAP, GGA1, GLI2, GLI3, GNE, GOSR2, GPC1, GPM6A, GPR119, GPR139, GPR156, GPR61, GPSM2, GPSM3, GPX8, GRAP, GRAP2, GRAPL, GRB2, GRB7, GRID2, GRIN3B, GRK5, GRK6, GSKIP, GSPT1, GTF2A1, GTF2H4, GTSF1, GTSF1L, GZF1, HACD3, HACE1, HAPSTR1, HCN1, HCN3, HCRTR1, HEATR5B, HELZ, HERPUD1, HES3, HNRNPA2B1, HNRNPA3, HNRNPK, HNRNPUL2, HOOK1, HOXB13, HR, HSPB6, IER2, IER5, IGFBP7, IKBKE, IKZF2, ILRUN, IMPDH1, INAVA, INPP4B, INPP5J, INTS3, IPO4, IQCC, IQSEC2, ITIH1, JADE2, JUND, JUP, KANK1, KANK4, KATNAL2, KBTBD11, KBTBD12, KBTBD4, KCNA4, KCNA5, KCNE3, KCNK18, KCTD10, KCTD19, KDM5B, KDM5C, KIAA0319L, KIAA0513, KIAA1614, KIAA1958, KIF27, KLHDC8A, KLHL10, KLHL21, KLHL5, KLRF2, KPNA6, KRT222, KTN1, KY, L3MBTL2, LAMB2, LARP7, LAT, LHX9, LIMA1, LIN54, LMBR1, LMBR1L, LMNA, LNPEP, LPXN, LRFN2, LRFN5, LRMDA, LRP3, LRP5, LRRC58, LRRCC1, LURAP1, LXN, LYSMD2, MACIR, MAD1L1, MAGEA11, MAGOH, MAP2K3, MAP3K10, MAP3K11, MAP3K8, MAP3K9, MAP7D1, MAPK10, MAPK7, MASTL, MBD3, MCFD2, MDC1, MDGA1, MDN1, MED18, MED19, MED23, MEIOC, MGLL, MICAL3, MID1, MIDN, MINAR1, MINDY1, MINDY2, MITF, MLIP, MMACHC, MNMIP1, MNX1, MSI2, MSL1, MTCL1, MTCL2, MTMR2, MTMR6, MTMR7, MTSS1, MUL1, MXD4, MYBPHL, MYO16, MYO1C, MYO1G, MYO1H, MYO6, MYOD1, MYOG, MYRF, NAE1, NAF1, NAV2, NBR1, NCAPG2, NCAPH2, NCKAP1L, NCKAP5, NDUFA12, NECAP2, NEDD4L, NEK1, NEK8, NELL2, NES, NET1, NFKBID, NFYA, NGEF, NHEJ1, NKG7, NMD3, NME5, NOC4L, NOD1, NOL4, NOS1, NOVA2, NRBF2, NRF1, NRG1, NRP1, NT5C1A, NUAK1, NUBP1, NUDCD1, NUDCD3, NUFIP2, NUP85, OCRL, ODAD1, ODF2L, OMG, ONECUT3, OPRL1, OR10K1, OR13J1, OR2AG1, OR2AG2, OR2L3, OR2L8, OR2T12, OR2T33, OR4M1, OR4M2, OR6A2, OR6B1, OR7D2, OSBPL10, PAK1IP1, PALM, PALM2AKAP2, PALMD, PAMR1, PAPSS1, PARN, PASK, PATZ1, PAX9, PBK, PCDH19, PCDHAC2, PCDHB16, PDC, PDE1B, PDE1C, PDXK, PEX16, PGM5, PHACTR4, PHC1, PHC2, PHF19, PHF21A, PHLPP1, PHYHIP, PHYHIPL, PIEZO1, PIGH, PIP5K1C, PITX2, PLA2G4D, PLEC, PLEK, PLEK2, PLEKHA3, PLEKHA4, PLEKHA8, PLEKHG1, PLEKHM3, PLEKHO2, PLK3, PLS1, PLXNA2, PLXNC1, PMS2, POLN, POLR1D, POLR2I, POMK, PPARD, PPAT, PPP1R15B, PPP1R1A, PPP1R1C, PPP1R3A, PPP1R3G, PPP2R5B, PRDM8, PRDX4, PRKAG1, PRKAG3, PRKX, PRR20A, PRR20B, PRR20D, PRR20E, PRUNE1, PRUNE2, PRX, PSD3, PSMB2, PSMB4, PSMC4, PSMD10, PSMD2, PTGES3L-AARSD1, PTH2, PTPN1, PTPN12, PTPN23, PTPN9, PTPRB, PTPRE, PUM3, PURG, RAB39A, RAB39B, RABGAP1L, RAF1, RANGRF, RAPH1, RASAL2, RBFOX2, RBM10, RBM18, RCBTB2, REPS1, RFC2, RFPL2, RGS18, RILPL2, RIMS4, RLIM, RMND5B, RNF152, RO60, RORA, RPL7, RPN1, RPP25, RPP25L, RPS6KA1, RPUSD1, RRAGB, RRM2, RRS1, RTN4, S1PR5, SACK1B, SAMD3, SAMTOR, SATB2, SAYSD1, SCAF1, SCARF2, SCN10A, SCN1A, SCPEP1, SCYL2, SEC16B, SESTD1, SETBP1, SF1, SFMBT2, SFN, SH2D7, SH3KBP1, SHOX, SHROOM2, SHROOM4, SIGLEC15, SIMC1, SIRPA, SKA2, SKI, SLC12A2, SLC16A9, SLC17A6, SLC17A7, SLC1A4, SLC2A14, SLC2A5, SLC36A4, SLC38A5, SLC39A2, SLC47A1, SLC4A10, SLC4A4, SLC51A, SLC6A20, SLC6A4, SLC7A6, SLC8A3, SLC9A7, SMAD3, SMARCA1, SMTNL2, SMYD3, SNCAIP, SNUPN, SNURF, SNX24, SNX4, SORCS3, SORT1, SOWAHC, SOX30, SPAG9, SPANXN2, SPANXN4, SPART, SPRY2, SPRY4, SPTBN1, SRMS, SRPK1, STARD10, STARD4, STEAP2, STEAP4, STIP1, STK3, STK36, STK4, STRIP1, STUM, STYX, SULT1A2, SULT1A3, SV2A, SV2C, SYCP1, SYNDIG1L, SYNGR1, SYNGR2, SYNGR3, SYNPO, TAF9, TAF9B, TARBP1, TBC1D1, TBC1D10B, TBC1D14, TBC1D17, TBC1D26, TBC1D28, TBC1D4, TBKBP1, TBL2, TBX20, TBX5, TCEAL3, TCEAL5, TCP1, TEKT5, TENM1, TEP1, TERB1, TESPA1, TET2, TFAP4, TFPT, TGFB1I1, THAP4, THBS3, THEMIS2, THRA, TIA1, TIAM2, TIGD3, TIMM10B, TIMM17A, TIMM17B, TIPE2, TJP2, TLX1, TLX3, TMEM169, TMEM17, TMEM170A, TMEM201, TMEM202, TMEM205, TMEM258, TMEM270, TMEM40, TMEM74, TNFSF14, TNIP1, TNPO3, TNS2, TOM1, TOM1L2, TOP2A, TOX4, TPCN1, TPD52L1, TPK1, TPM4, TRAPPC12, TRAPPC13, TRAPPC14, TRDMT1, TRHR, TRIM13, TRIM24, TRIM35, TRIM67, TRIM9, TRMT6, TRPM2, TSACC, TSEN54, TSPOAP1, TSSK3, TTC28, TTC4, TTC9, TTC9C, TTF1, TTF2, TTK, TTLL13, TULP3, TUT4, TWIST2, TXLNB, TXNDC5, TXNDC9, UBE4B, UCHL3, UEVLD, ULK4, URI1, UROD, USP17L2, USP24, USP3, VAMP8, VAV1, VAV2, VGLL4, VIP, VPS37C, VPS8, WDFY4, WDR24, WDR46, WDR70, WDR89, WNT3, WSB2, XAGE1A, XAGE1B, XCR1, YWHAQ, YY1AP1, ZBTB14, ZBTB21, ZBTB22, ZBTB33, ZBTB35, ZBTB37, ZBTB40, ZBTB42, ZBTB43, ZBTB8A, ZBTB8B, ZC3H14, ZC3H3, ZC3H4, ZC3H7B, ZC4H2, ZDHHC13, ZFAND2A, ZFAND2B, ZFHX3, ZFHX4, ZFP2, ZFYVE9, ZMAT1, ZMYND15, ZNF141, ZNF219, ZNF3, ZNF335, ZNF384, ZNF414, ZNF430, ZNF462, ZNF474, ZNF497, ZNF507, ZNF519, ZNF536, ZNF629, ZNF646, ZNF655, ZNF668, ZNF681, ZNF682, ZNF710, ZNF732, ZNF76, ZNF768, ZNF777, ZNF804A, ZNFX1, ZNHIT2, ZSWIM3, ZSWIM8, ZXDA, ZXDB

Column: 41598_2018_34639_MOESM10_ESM.xlsx-Sheet1-Gene_Name
Caption: with an N-terminal MD (Table S11) and 1616 candidates with an N-terminal ME (Table **S12**)  Table S12
Genes (1539): AAMP, AANAT, ABHD13, ABR, ABRAXAS1, ABT1, ACADSB, ACTG1, ACTR1A, ACTR1B, ADAMTS18, ADAMTS6, ADCY8, ADGRA3, ADGRD1, ADPRH, ADPRHL1, AFAP1, AFAP1L2, AFTPH, AGBL5, AGO1, AGO3, AGO4, AGPAT2, AGR2, AGTRAP, AHCYL2, AHNAK, AIF1, AIM2, AJUBA, AK1, AKAP5, AKAP9, ALAS1, ALCAM, ALDH3A2, ALDH4A1, ALG6, ALKBH3, ALMS1, ALPK3, ALS2CL, ALX1, AMD1, AMER2, AMER3, AMPD3, ANGEL2, ANKFN1, ANKMY1, ANKRD17, ANKRD36, ANO4, ANP32A, ANP32D, ANP32E, ANTKMT, APEH, APLNR, APOBEC4, APOL1, AR, ARAF, ARC, ARFGEF3, ARHGAP20, ARHGAP24, ARHGAP32, ARHGEF1, ARHGEF28, ARHGEF33, ARHGEF35, ARHGEF38, ARHGEF39, ARHGEF40, ARHGEF5, ARID3B, ARID3C, ARID5B, ARL13B, ARMC8, ARVCF, ASB13, ASCC1, ASCL1, ASIC1, ASMTL, ATAT1, ATF1, ATG10, ATG13, ATG4C, ATP10A, ATP13A5, ATP2A1, ATP2A2, ATP6V1G2, ATRNL1, ATXN3, ATXN7L3B, AUP1, AVL9, BABAM1, BAG6, BARHL1, BAZ2A, BAZ2B, BCAM, BCAR1, BCL10, BECN1, BEGAIN, BEND4, BEND7, BEX1, BEX3, BHLHE22, BHLHE40, BMERB1, BMF, BMS1, BNIP5, BOK, BOLL, BORCS6, BORCS8, BTN2A1, BTN2A2, C10orf88, C15orf61, C15orf62, C16orf90, C19orf12, C19orf33, C1QA, C1orf105, C1orf122, C1orf198, C1orf50, C2orf42, C2orf72, C2orf80, C3orf38, C9orf152, CABYR, CACNA1S, CACNG8, CACUL1, CALCOCO1, CALCOCO2, CAMKK1, CAMLG, CANX, CAPN2, CAPN3, CAPRIN2, CARD8, CARTPT, CASTOR1, CATSPERT, CAVIN1, CAVIN4, CBX2, CBX4, CBX7, CBX8, CCDC112, CCDC120, CCDC138, CCDC146, CCDC149, CCDC190, CCDC22, CCDC78, CCDC85B, CCDC88A, CCDC97, CCKBR, CCM2, CCM2L, CCND1, CCND2, CCND3, CCNJ, CCNT1, CCNY, CCP110, CCSER2, CD164L2, CD3D, CD46, CD96, CDC20B, CDC25A, CDC25B, CDC37L1, CDC42BPG, CDC7, CDCA7L, CDK1, CDK2, CDK5RAP3, CDK6, CDKL2, CDKL3, CDKL4, CDKN1C, CDKN2A, CDO1, CEACAM18, CEACAM19, CEACAM5, CEBPA, CEND1, CENPH, CENPS-CORT, CENPX, CEP112, CEP192, CEP250, CEP63, CES3, CFAP276, CFAP70, CFAP90, CFDP1, CGB3, CGB5, CGB7, CGB8, CGGBP1, CGN, CGNL1, CHAMP1, CHCT1, CHD1L, CHERP, CHFR, CHRM5, CHRNA1, CHRNA4, CHRND, CHST3, CHTF18, CHUK, CIDEA, CIDEB, CIDEC, CIPC, CLCN1, CLCN3, CLCNKA, CLCNKB, CLEC2L, CLEC3B, CLN6, CLPS, CMKLR2, CMTM6, CMTM8, CNGA1, CNIH4, CNKSR1, CNKSR3, CNTN4, COG2, COL11A1, COL11A2, COMMD6, COMMD8, COPZ1, CPLANE1, CPLX1, CPNE5, CRADD, CRCP, CREB3, CREB3L2, CROT, CRPPA, CRTAP, CSE1L, CSHL1, CSNK1D, CSNK1E, CSNK1G3, CTAGE4, CTAGE9, CTCF, CTDP1, CTDSP2, CTIF, CUEDC2, CUZD1, CXCR4, CXXC1, CYB561, CYGB, CYP2B6, CYP4X1, CYP4Z1, CYTH1, CYTH2, DAB2IP, DBNDD1, DCAF4, DCAF4L1, DCAF4L2, DCC, DCP2, DCTN5, DCX, DCXR, DDX41, DDX55, DDX56, DDX60, DEAF1, DEF8, DEPDC1, DEPDC1B, DEPTOR, DESI1, DFFA, DGCR6, DGCR6L, DGKE, DGKZ, DHCR24, DHRS13, DHX32, DHX58, DIAPH1, DIAPH2, DIAPH3, DLEC1, DLG3, DLG5, DMRTA1, DMRTA2, DMRTC2, DMTN, DNAAF19, DNAAF6, DNAH1, DNAI2, DNAJB14, DNAJC16, DNAJC27, DNM1L, DNMBP, DNMT3B, DPF1, DPH2, DPY19L1, DPY30, DRC7, DSTYK, DUSP9, DYDC1, DYDC2, DYNC2I1, DYNLT1, DYNLT2, DYNLT3, E2F7, E2F8, E4F1, ECD, ECE1, ECEL1, ECT2L, EDN3, EFCC1, EFNA1, EIF2B3, EIF4G2, EIPR1, ELAVL2, ELAVL4, ELK3, ELL3, ELOVL1, ELOVL2, ELOVL5, EMCN, EML1, EN1, EN2, ENGASE, ENPP1, EPB41L1, EPHA1, EPHA10, EPHA2, EPHB4, EPOP, ERBB2, ERCC4, ERGIC3, ERI1, ERICH4, ERLEC1, ERMARD, ERMP1, ESPNL, ESS2, ESYT1, EVX1, EXOC6B, EXOSC5, EYA1, EYA3, EYA4, EZH1, F3, FAAP20, FAAP24, FAM177B, FAM186B, FAM221A, FAM32A, FAM81A, FAM9A, FANCF, FANK1, FASN, FBLN1, FBRSL1, FBXL14, FBXO10, FBXO25, FBXO30, FBXW10B, FBXW11, FBXW2, FCER2, FCN1, FCN2, FCSK, FDFT1, FEM1B, FEZ1, FGD4, FGF12, FHIP1B, FIS1, FITM2, FLII, FMR1, FN3K, FN3KRP, FPR1, FPR2, FPR3, FRMPD1, FSD1, FSD2, FURIN, FXYD6, FYTTD1, FZD8, G0S2, G6PC1, G6PC3, GALNT9, GALR1, GAREM2, GATA1, GATA2, GATA3, GBA1, GBP6, GCC1, GCC2, GCH1, GFAP, GGA1, GGT6, GIMAP6, GIPC3, GJD4, GLI2, GLI3, GNE, GNG13, GNLY, GNPAT, GON7, GPAT3, GPC1, GPM6A, GPR119, GPR135, GPR137, GPR139, GPR156, GPR61, GPSM2, GPSM3, GPX8, GRAMD1C, GRAP, GRAP2, GRAPL, GRB2, GRB7, GRID1, GRIK1, GRIN3B, GRK4, GRK5, GRK6, GRSF1, GRXCR2, GSKIP, GSN, GSPT1, GTF2A1, GTF2H4, GTSE1, GTSF1, GTSF1L, GZF1, GZMM, HAAO, HACD3, HACE1, HAPSTR1, HAUS1, HCN1, HCN3, HCRTR1, HDAC8, HEATR5B, HELZ, HERC5, HERPUD1, HES3, HEXB, HIF1A, HLCS, HLF, HMG20A, HMOX1, HNRNPA0, HNRNPA2B1, HNRNPA3, HNRNPDL, HNRNPK, HNRNPUL2, HOOK1, HOXB13, HRH3, HSD17B12, HSF5, HSFX1, HSPB6, HTR1B, IER2, IER5, IER5L, IFI27, IFI44L, IFT43, IFT52, IGFBP7, IKBKE, IKZF2, IKZF3, IL12RB1, IL16, ILRUN, IMPDH1, INAVA, ING1, INPP4B, INPP5F, INTS3, IPO13, IPO4, IPO8, IPPK, IQCC, IQCN, IQGAP3, IQSEC2, IQSEC3, IRGM, ISYNA1, ITIH1, JADE2, JUND, JUP, KANK1, KANK4, KATNAL2, KBTBD4, KCNA4, KCNA5, KCNE3, KCNG2, KCTD10, KCTD18, KCTD19, KCTD4, KDM2A, KDM4C, KDM5B, KDM5C, KDM5D, KHDRBS2, KHDRBS3, KHK, KIAA0513, KIAA1217, KIAA1614, KIAA1958, KIF20B, KIF27, KLF10, KLHDC8A, KLHL10, KLHL2, KLHL20, KLHL21, KLHL5, KLRF2, KLRG2, KPNA6, KPNB1, KRT222, KTN1, KY, KYNU, L3MBTL2, LAMTOR5, LARP1B, LAT, LCN8, LCT, LDLRAD2, LEMD2, LHB, LHX3, LHX9, LIAT1, LIMA1, LIN54, LMBR1, LMBR1L, LMNA, LMO2, LNP1, LNPEP, LPA, LPXN, LRFN2, LRP3, LRP5, LRRC43, LRRC45, LRRC58, LRRCC1, LSM11, LURAP1, LURAP1L, LXN, LYPD6, LYSMD2, MACIR, MAD1L1, MAGEA11, MAGIX, MAGOH, MAP2K3, MAP3K10, MAP3K11, MAP3K8, MAP3K9, MAP7D1, MAP7D2, MAPK10, MAPK7, MARCHF7, MARVELD3, MATN2, MBD3, MBOAT4, MCFD2, MCTP1, MDC1, MDGA1, MDN1, ME1, MED18, MED19, MED23, MEIOC, MEOX2, MICAL3, MID1, MIDN, MINAR1, MINDY2, MITF, MKRN3, MMACHC, MMS22L, MNMIP1, MNX1, MON1B, MORN5, MPHOSPH8, MPP1, MRPL39, MRS2, MSI1, MSI2, MSL1, MSL3, MST1R, MTCL1, MTCL2, MTHFSD, MTMR2, MTMR6, MTMR7, MTMR9, MTSS1, MUL1, MXD3, MXD4, MXI1, MXRA7, MYBBP1A, MYO16, MYO1C, MYO1G, MYO1H, MYO6, MYOD1, MYOG, MYRF, MYT1L, N4BP2L1, NADK, NAE1, NAF1, NANOS1, NAV2, NCAPG2, NCAPH2, NCCRP1, NCKAP1L, NCKAP5, NDE1, NDUFA12, NECAB1, NECAP2, NEDD4L, NEK1, NEK6, NEK8, NELL2, NES, NET1, NFAM1, NFKB2, NFKBID, NFXL1, NFYA, NGB, NGEF, NHEJ1, NHERF4, NID2, NKG7, NKRF, NMD3, NMNAT1, NMNAT2, NNMT, NOC4L, NOG, NOL4, NOS1, NOVA2, NPHS2, NPM1, NR1D2, NR1I2, NR3C2, NR6A1, NRBF2, NRF1, NRG1, NRP1, NT5C1A, NUAK1, NUBP1, NUBP2, NUDCD1, NUDCD3, NUDT14, NUFIP2, NUP43, NUP85, NUTM2A, OCRL, ODAD1, OLAH, ONECUT3, OPRD1, OPRL1, OR10A6, OR10AG1, OR10G3, OR10K1, OR10K2, OR10V1, OR10W1, OR11A1, OR12D3, OR13C2, OR13C5, OR13C9, OR13J1, OR1C1, OR1G1, OR1L4, OR1L8, OR1M1, OR1N1, OR1N2, OR2A12, OR2A14, OR2A2, OR2AG1, OR2AG2, OR2F2, OR2G6, OR2L13, OR2L2, OR2L3, OR2L8, OR2T12, OR2T27, OR2T33, OR2T8, OR2V2, OR4A15, OR4A47, OR4C12, OR4C6, OR4D10, OR4D2, OR4K13, OR4M1, OR4M2, OR4N2, OR4N5, OR4P4, OR5B12, OR5B17, OR5B2, OR5B21, OR5B3, OR5H1, OR5H14, OR5H15, OR5V1, OR6A2, OR6B1, OR7A17, OR7A5, OR7C1, OR7D2, OSBPL10, OSBPL8, OSTC, OSTM1, OXTR, PAK1IP1, PALM, PALM2AKAP2, PALMD, PAMR1, PAOX, PAPSS1, PARN, PARVG, PASK, PATZ1, PAX9, PCDH19, PCDHAC2, PCDHB11, PCDHB12, PCDHB13, PCDHB8, PCNT, PDC, PDE10A, PDE1B, PDE1C, PDE4A, PDE4C, PDE4D, PDE5A, PDXK, PEX16, PGGHG, PGM5, PGPEP1, PHACTR4, PHC1, PHC2, PHEX, PHF19, PHF21A, PHF21B, PHLPP1, PHYH, PHYHIP, PHYHIPL, PI4K2B, PIANP, PIEZO1, PIGA, PIGH, PIGL, PIH1D2, PIK3CG, PIP5K1C, PITX2, PITX3, PKLR, PKN3, PLA2G2D, PLCZ1, PLEC, PLEK, PLEK2, PLEKHA3, PLEKHA4, PLEKHA8, PLEKHG1, PLEKHG4, PLEKHG4B, PLEKHM2, PLEKHM3, PLEKHO2, PLG, PLGLB1, PLGLB2, PLK3, PLN, PLS1, PLXNA2, PLXNB3, PLXNC1, PML, PMS2, PNCK, PNO1, PNPLA1, PNPLA6, PNPLA7, PODN, POGK, POLI, POLR1D, POLR1G, POLR2I, POMK, POPDC3, PPARD, PPAT, PPCDC, PPP1R15B, PPP1R1A, PPP1R1C, PPP1R3G, PPP2R5B, PRAME, PRDM1, PRDM8, PREX1, PRIM1, PRKAG3, PRKAR1A, PRKX, PROP1, PRR20A, PRR20B, PRR20C, PRR20D, PRR20E, PRUNE1, PRUNE2, PRX, PSD2, PSD3, PSMB2, PSMB4, PSMC4, PSMD10, PSMD2, PSME4, PSMG4, PSRC1, PTAFR, PTCH1, PTGES3L-AARSD1, PTH2, PTPN1, PTPN12, PTPN23, PTPN9, PTPRE, PUF60, PUM3, PURG, PUS7L, PWWP2B, PWWP3B, RAB39A, RAB39B, RABGAP1L, RABIF, RAF1, RAI14, RAMP3, RANGRF, RAPGEFL1, RAPH1, RASAL2, RASEF, RASSF8, RBBP8NL, RBFOX2, RBM10, RBM18, RCAN1, RCSD1, RDH13, RELN, REPS1, REPS2, RFC2, RFC5, RFPL2, RFXANK, RFXAP, RGL3, RGS11, RHOXF2, RHOXF2B, RIC8A, RILPL1, RILPL2, RIMS4, RIN1, RIPK4, RIPPLY2, RIPPLY3, RIT2, RLIM, RMND5B, RNASE11, RNASEH2C, RNASEL, RND2, RNF152, RNF213, RNF216, RNF26, RO60, RORA, RPL7, RPN1, RPP25, RPP25L, RPS6KA1, RPS6KA5, RPTOR, RPUSD1, RRAGB, RRM2, RRS1, RTKN2, RTL8B, RTN4, RTN4IP1, RUNDC3A, S100A5, S1PR5, SACK1B, SACS, SAMD3, SAMTOR, SASH1, SATB2, SAYSD1, SCAF1, SCAF8, SCAND3, SCARA5, SCARF2, SCHIP1, SCN1A, SCNN1A, SCPEP1, SCRN3, SCYL2, SELENOS, SEPTIN9, SERPINA3, SERPINB1, SERPINB2, SERPINB9, SESTD1, SETBP1, SETD1B, SF1, SF3A3, SFMBT2, SFN, SFR1, SFT2D1, SFXN2, SFXN3, SH3KBP1, SH3TC1, SHBG, SHOX, SHOX2, SHROOM1, SHROOM2, SHROOM4, SIGLEC15, SIMC1, SIRPA, SKA2, SKI, SKIL, SLC10A1, SLC12A2, SLC14A1, SLC15A4, SLC16A9, SLC17A6, SLC17A7, SLC18A3, SLC18B1, SLC1A4, SLC22A12, SLC22A15, SLC22A8, SLC25A28, SLC25A34, SLC25A37, SLC25A44, SLC2A1, SLC2A11, SLC2A14, SLC2A4RG, SLC2A5, SLC2A7, SLC30A3, SLC30A5, SLC30A8, SLC35F2, SLC36A4, SLC38A5, SLC39A2, SLC44A2, SLC47A1, SLC4A1, SLC4A10, SLC4A4, SLC4A9, SLC50A1, SLC51A, SLC5A11, SLC5A5, SLC66A2, SLC66A3, SLC6A20, SLC6A4, SLC7A6OS, SLC7A8, SLC8A3, SLC9A2, SLC9A7, SLC9A9, SLF1, SLFN11, SMAD3, SMARCA1, SMIM24, SMTNL2, SMYD3, SNCAIP, SNRNP48, SNUPN, SNURF, SNX24, SNX4, SOAT2, SORCS3, SORT1, SOWAHC, SOX30, SPAG9, SPANXN1, SPANXN2, SPANXN3, SPANXN4, SPANXN5, SPART, SPATA31A1, SPATA31A5, SPATA31D1, SPATA46, SPDL1, SPEM2, SPIRE1, SPMIP4, SPMIP5, SPMIP6, SPON2, SPR, SPRY2, SPRY4, SPTBN1, SRM, SRMS, SRPK1, SSTR5, STARD10, STAT6, STEAP1B, STEAP2, STIP1, STK11, STK3, STK36, STK4, STRIP1, STRIP2, STUM, STYX, SULT1A1, SULT1A2, SULT1A3, SULT1A4, SUV39H2, SV2A, SV2C, SYCE1, SYCE2, SYCP1, SYNDIG1L, SYNE2, SYNGR1, SYNGR2, SYNGR3, SYNPO, SZRD1, TAF1A, TAF9B, TARBP1, TAS2R13, TBC1D1, TBC1D10B, TBC1D14, TBC1D17, TBC1D26, TBC1D28, TBC1D4, TBCB, TBCC, TBKBP1, TBL2, TBX20, TBX5, TBXAS1, TCEA1, TCEAL2, TCEAL5, TCEAL6, TCP1, TDG, TEAD1, TEKT5, TELO2, TENM1, TESMIN, TESPA1, TET2, TEX29, TFAP4, TFPT, TGFB1I1, TGFBR1, TGIF2LX, TGIF2LY, THAP4, THEMIS2, THOC6, THPO, THRA, TIA1, TIAM2, TIFAB, TIGD3, TIMM10B, TIMM13, TIMM17A, TIMM17B, TIMMDC1, TIPARP, TIPE2, TJP2, TKT, TLX1, TLX2, TLX3, TMC4, TMCC1, TMCO5A, TMEM145, TMEM14B, TMEM163, TMEM17, TMEM170A, TMEM174, TMEM178A, TMEM201, TMEM205, TMEM242, TMEM243, TMEM258, TMEM26, TMEM38A, TMEM40, TMEM98, TMIGD3, TMPPE, TMPRSS9, TMT1A, TMUB2, TNFRSF10B, TNFRSF14, TNFRSF25, TNFSF14, TNIP1, TNPO1, TNPO3, TNS2, TNS3, TOM1, TOM1L2, TOP2A, TOX4, TP53, TPCN1, TPD52L1, TPGS2, TPK1, TPM4, TRAF3, TRAPPC12, TRAPPC13, TRAPPC14, TRAPPC5, TRDMT1, TRHR, TRIM13, TRIM17, TRIM24, TRIM29, TRIM35, TRIM4, TRIM42, TRIM60, TRIM61, TRIM67, TRIM9, TRMT1L, TRMT6, TRPM2, TSACC, TSEN15, TSEN54, TSLIG3C, TSSK3, TTC28, TTC32, TTC4, TTC9, TTC9C, TTF1, TTF2, TTI2, TTK, TTLL12, TTLL13, TULP3, TWIST2, TXLNB, TXNDC5, TXNDC9, UBA6, UBE4B, UCHL3, UEVLD, ULK1, ULK2, ULK4, URGCP, URI1, USP12, USP17L2, USP24, USP3, UTS2, VAMP8, VAV1, VAV2, VDR, VEZF1, VGLL1, VGLL4, VMA21, VPS37C, VPS8, VRK2, VSTM2B, WDCP, WDR24, WDR46, WDR70, WDR89, WHAMM, WIPI1, WIZ, WNT3, WRNIP1, WSB2, XAGE1A, XAGE1B, XCR1, XG, XKR3, YWHAQ, YY1AP1, ZAR1L, ZBED1, ZBTB14, ZBTB21, ZBTB22, ZBTB33, ZBTB35, ZBTB37, ZBTB40, ZBTB42, ZBTB43, ZBTB8A, ZBTB8B, ZBTB9, ZC2HC1A, ZC3H11D, ZC3H14, ZC3H3, ZC3H4, ZC3H7B, ZC4H2, ZDHHC13, ZFAND2A, ZFAND2B, ZFAT, ZFHX3, ZFHX4, ZFYVE9, ZMAT1, ZMYND15, ZNF135, ZNF141, ZNF219, ZNF232, ZNF283, ZNF3, ZNF333, ZNF335, ZNF346, ZNF384, ZNF391, ZNF430, ZNF444, ZNF462, ZNF48, ZNF497, ZNF507, ZNF519, ZNF536, ZNF544, ZNF573, ZNF629, ZNF646, ZNF655, ZNF668, ZNF681, ZNF682, ZNF696, ZNF7, ZNF70, ZNF710, ZNF732, ZNF76, ZNF768, ZNF775, ZNF777, ZNF804A, ZNF831, ZNF837, ZNF862, ZNFX1, ZNHIT2, ZSWIM3, ZSWIM4, ZSWIM8, ZWINT, ZXDA, ZXDB
